Paper: PMC8789461
Gene lists read by software from the paper's tables and supplementary files (Rummagene). Names were converted to human gene symbols, whatever the organism studied; row order is not kept.

Column: JO2022-4889807.nxml--Classification
Caption: fold of the catalytic domain [220], and miRNA-mediated regulations of these are summarized in **Table 9**  miRNA-mediated regulation of histone phosphatasesPPMPPLPPP2CAPPP2CBHADEYA1EYA2EYA3CC1DUSP1
Genes (14): HDAC3 HDAC6 SIRT5 HDAC7 SIRT6 HDAC8 SIRT3 SIRT1 SIRT2 SIRT7 HDAC4 HDAC5 HDAC2 HDAC9

Column: JO2022-4889807.nxml--Kinase_groups
Caption: fold of the catalytic domain [220], and miRNA-mediated regulations of these are summarized in **Table 9**  miRNA-mediated regulation of histone phosphatasesPPMPPLPPP2CAPPP2CBHADEYA1EYA2EYA3CC1DUSP1
Genes (15): BUB1 JAK2 PRKCD CDK3 SULT1E1 PRKCB GSK3B AURKA PAK2 PRKDC CAMK2G MAP3K8 NEK6 DAPK3 RPS6KA3

Column: JO2022-4889807.nxml--Phosphatase_groups
Caption: fold of the catalytic domain [220], and miRNA-mediated regulations of these are summarized in **Table 9**  miRNA-mediated regulation of histone phosphatasesPPMPPLPPP2CAPPP2CBHADEYA1EYA2EYA3CC1DUSP1
Genes (8): EYA2 EYA3 DUSP1 PPP2CB RB1CC1 PPL PPP2CA EYA1
